Paper: PMC13612808
Gene lists read by software from the paper's tables and supplementary files (Rummagene). Names were converted to human gene symbols, whatever the organism studied; row order is not kept.

Column: 18_2026_6320_MOESM8_ESM.xlsx-Sheet_1-pathway_name
Genes (17): CD52, CD86, CHDH, CRYGC, FN1, IL6, L1CAM, MIF, NCAM1, OSM, PROS1, PTN, SPP1, THBS1, THY1, TNF, VEGFA

Column: 18_2026_6320_MOESM9_ESM.xlsx-Sheet_1-pathway_name
Genes (46): AGRN, APP, CD200, CD52, CD6, CD86, CDH5, CHDH, CRYGC, EGF, ESAM, F11R, FCER2, FN1, GRN, ICOS, IGF1, L1CAM, LAIR1, LCK, MAG, MIF, MPZ, NAMPT, NCAM1, OSM, PECAM1, PROS1, PSAP, PTN, PTPRC, PTPRM, RNASE2, SELL, SELPLG, SEMA3B, SEMA3F, SPP1, SULT2A1, THBS1, THY1, TNF, TNFSF12, VEGFA, VSIR, VTN
